Paper: PMC11282411
Gene lists read by software from the paper's tables and supplementary files (Rummagene). Names were converted to human gene symbols, whatever the organism studied; row order is not kept.

Column: mmc2.docx-0-Target_Gene
Genes (5): CDK6 PSMB2 TUBA1A TUBB TYMS
